Paper: PMC5812477
Gene lists read by software from the paper's tables and supplementary files (Rummagene). Names were converted to human gene symbols, whatever the organism studied; row order is not kept.

Column: v1.xml-Table_1-Candidate_geneb
Genes (18): BAG3, CHMP2B, DDRGK1, DLG2, FAM47E, GBA1, GCH1, LRRK2, LSM7, MCCC1, MICU3, OGFOD2, SIPA1L2, SNCA, STK39, SYT4, TMEM229B, VPS13C

Column: v1.xml-Table_2-Candidategeneb
Genes (12): COQ7, CTSB, ELOVL7, FAM171A1, GALC, IL1R2, ITPKB, SATB1, SCN3A, SH3GL2, TOX3, ZNF184
